Paper: PMC6160751
Source: Rummagene, which extracts columns of genes from supplementary tables. Genes are given as human symbols even where the study used another organism, and not in the table's order.

Column: fimmu-09-02062.nxml--Gene
Caption: different approaches for the generation of human tolDC and/or Mreg are shown in Table **3**  Differentially expressed genes reported in at least two different protocols for the generation of human tolDC and/or MregACADVLACO2ALDH1A1ALDH1A2ANXA1ATP5A1C1QAC1QCCD14CD1ACD1CCD300LFCD80CTSBCTSCCTSDCTSLDHRS9F13AFBP1FCGR2BFCGR3AFSCN1FTH1FTLG6PDGILZGPX1HLA-DOBIDH3AIDO1IL-10IL-12IL-8ILT3IMDH2IRF4LAMP3LILRB3MRC1mTOROSF1PCK2PDHA1PIK3CGPKM2RELBRGCCSTAB1TGFBTHBS1TNFSF14TPP1
Genes (48): ACADVL, ACO2, ALDH1A1, ALDH1A2, ANXA1, ATP5F1A, C1QA, C1QC, CD14, CD1A, CD1C, CD300LF, CD80, CTSB, CTSC, CTSD, CTSL, DHRS9, F13A1, FBP1, FCGR2B, FCGR3A, FSCN1, FTH1, FTL, G6PD, GPX1, HLA-DOB, IDH3A, IDO1, IL10, IRF4, LAMP3, LILRB3, LILRB4, MRC1, PCK2, PDHA1, PIK3CG, PKM, RELB, RGCC, STAB1, TGFB1, THBS1, TNFSF14, TPP1, TSC22D3
